Paper: PMC9263298
Source: Rummagene, which extracts columns of genes from supplementary tables. Genes are given as human symbols even where the study used another organism, and not in the table's order.

Column: fncel-16-915348.nxml--Antibody_against
Caption: Bethesda, MD, United States. A list of antibodies and their dilution is given in **Table 1**  List of antibodies used for Western blottingβ-ActinHIF-1αCAIXNLRP1NLRP3NLRC4AIM2GSDMDMouse IgGRabbit IgG
Genes (6): NLRC4 GSDMD AIM2 NLRP3 CA9 NLRP1
